Paper: PMC10921619
Source: Rummagene, which extracts columns of genes from supplementary tables. Genes are given as human symbols even where the study used another organism, and not in the table's order.

Column: 12943_2024_1958_MOESM4_ESM.xlsx-Sheet1-A450_values_of_serum_IgG2c_antibody_against_E6E7_protein_from_chemokine-fused_E6E7_immunized_mice
Genes (42): CCL1, CCL11, CCL13, CCL14, CCL15, CCL16, CCL17, CCL18, CCL19, CCL2, CCL20, CCL21, CCL22, CCL23, CCL24, CCL25, CCL26, CCL27, CCL28, CCL3, CCL4, CCL5, CCL7, CCL8, CX3CL1, CXCL1, CXCL10, CXCL11, CXCL12, CXCL13, CXCL14, CXCL16, CXCL17, CXCL2, CXCL3, CXCL5, CXCL6, CXCL8, CXCL9, PF4, PPBP, XCL1
